Gene lists read by software from the paper's tables and supplementary files (Rummagene). Names were converted to human gene symbols, whatever the organism studied; row order is not kept.

Genes (6): C2, C3, C5, C6, C4A, C7
Column: fnbot-13-00022.nxml--Configuration
Caption: well predict the result of applying a given manipulation to a given cloth state. **Table 3**  Prediction results on test and training dataTEST SETC0C1C2C3C4C5C6C7TRAINING SET

Paper: PMC6554328
